Paper: PMC11628407
Gene lists read by software from the paper's tables and supplementary files (Rummagene). Names were converted to human gene symbols, whatever the organism studied; row order is not kept.

Column: Table1.xlsx-Supplementary_table_2-id
Genes (774): ABCA13, ABCA8, ABCB4, ABHD6, ABI3BP, ADAM23, ADCY10, ADGRF1, ADGRG2, ADGRG7, ADH1A, ADH1B, ADH1C, ADH7, ADRA2A, ADSS1, AGBL2, AGR2, AGR3, AICDA, AJUBA, AK7, AKAP14, AKR1C3, ALDH1A1, ALDH1L1, ALDH3A1, ANKRD22, ANKRD35, ANKRD45, ANKUB1, ANLN, APOD, AQP3, AQP5, AQP9, ARL14, ARMC2, ARMC3, ARMH1, ARNT2, ASB9, ASPM, ASPN, ATAD2, ATF5, ATP12A, ATP1A2, ATP2C2, ATP6V0A4, B4GALT6, BACH2, BAIAP3, BANK1, BCAS1, BCHE, BCL2A1, BICDL2, BLK, BMP2, BPIFB1, BRIP1, BST2, BTK, BUB1B, C11orf16, C16orf89, C19orf33, C1QB, C1orf116, C1orf87, C22orf15, C22orf23, C3, C3orf80, C6, C6orf118, C6orf141, C7, C7orf57, CA9, CABCOCO1, CACNA2D1, CACNG6, CALN1, CAND2, CAPN14, CAPN9, CAPS, CAPS2, CAPSL, CBFA2T3, CBX7, CC2D2A, CCDC17, CCDC190, CCDC60, CCDC78, CCDC81, CCDC89, CCL2, CCL21, CCL28, CCL4, CCL7, CCL8, CCNA1, CCNB1, CCNE2, CCR6, CCR8, CD163, CD180, CD19, CD1C, CD1D, CD22, CD274, CD37, CD52, CD55, CD5L, CD70, CD72, CD79A, CD79B, CDC45, CDC6, CDCA2, CDCA5, CDH26, CDHR3, CDK1, CDO1, CEACAM5, CEACAM6, CENPF, CENPH, CEP126, CEP55, CETP, CFAP100, CFAP107, CFAP126, CFAP157, CFAP161, CFAP184, CFAP206, CFAP221, CFAP251, CFAP263, CFAP276, CFAP299, CFAP300, CFAP43, CFAP45, CFAP47, CFAP52, CFAP53, CFAP61, CFAP70, CFAP73, CFAP95, CFAP96, CH25H, CHI3L1, CHI3L2, CHL1, CHP2, CHRNA6, CHST6, CHST9, CIMIP1, CIMIP2B, CIMIP6, CKAP4, CKMT2, CLDN1, CLDN10, CLDN8, CLEC4E, CLEC5A, CLIC6, CLSTN2, CLU, CLXN, CNTNAP2, COL10A1, COL11A1, COL12A1, COL17A1, COL1A1, COL22A1, COL3A1, COL4A1, COL4A2, COL5A1, COL5A2, COL6A6, COL7A1, COL8A1, CORO1A, CP, CPA3, CPS1, CPT1C, CR1, CR2, CRIP1, CRIP3, CRISP2, CRYM, CSF2, CST1, CTSE, CTSG, CWH43, CXCL10, CXCL11, CXCL12, CXCL14, CXCL17, CXCL3, CXCL9, CYP2F1, CYP4B1, DAPL1, DEPDC1B, DHRS2, DHRS9, DIO1, DLEC1, DMKN, DNA2, DNAAF1, DNAAF11, DNAAF4, DNAAF8, DNAH10, DNAH12, DNAH2, DNAH5, DNAH6, DNAH7, DNAH9, DNAI1, DNAI2, DNAI3, DNAI4, DNAI7, DNALI1, DNASE1L3, DNER, DOCK4, DPEP2, DRC10, DRC11, DRC12, DRC2, DRC3, DRC7, DSG2, DTHD1, DTL, DUOX1, DUSP26, DYDC1, DYDC2, DYNLRB2, DYNLT5, EBF1, ECRG4, EDN2, EFHB, EFHC1, EFHC2, EGFL6, ELL3, ENKUR, ENPP4, EPAS1, EPCAM, ERC2, ESCO2, ESM1, EXO1, EYA1, F2RL2, F3, FABP7, FAM107A, FAM3B, FAM3D, FAM47E, FAM81B, FANK1, FAP, FBXO15, FCAMR, FCER2, FCGR3B, FCMR, FCRL1, FCRL2, FCRL3, FCRL4, FCRLA, FER1L5, FERMT1, FGF1, FHL1, FHOD3, FJX1, FLRT3, FMO2, FMO5, FN1, FOLR1, FOXJ1, FOXM1, FOXN4, FPR3, FUT3, FXYD1, FYB2, FZD7, GABRP, GAD1, GALNT11, GALNT12, GAPT, GAS2L2, GATA6, GCNT3, GDA, GDF10, GHR, GINS1, GJA1, GNA14, GNLY, GPR18, GPR84, GPSM2, GREM1, GSTA1, GSTA3, GZMB, GZMH, HAPLN1, HCAR3, HDC, HHATL, HHEX, HOATZ, HOXA10, HOXA7, HOXB13, HOXB9, HOXC6, HOXC8, HOXC9, HPGD, HS3ST4, HSPA4L, HSPB8, HVCN1, IBSP, IFI44, IFI44L, IFIT1, IFIT3, IFNG, IGF2BP3, IGSF9, IL13RA2, IL1A, IL23A, IL33, INHBA, INSM1, IQUB, IRAG2, IRF8, IRX2, ISG15, ITGAV, ITIH3, JCHAIN, KBTBD8, KCNB1, KCNB2, KCNE1, KCNH8, KCNJ16, KCNRG, KCNS3, KCTD3, KIAA0319, KIF11, KIF14, KIF15, KIF18A, KIF18B, KIF23, KIF6, KLHDC9, KLHL32, KLRB1, KLRG2, KREMEN2, KRT14, KRT16, KRT222, KRT23, KRT4, KRT7, L3MBTL4, LAMA1, LAMB1, LAMB3, LCA5L, LCN2, LDLRAD3, LEMD1, LGALS1, LHX2, LIPH, LMNB2, LMO2, LRP11, LRP4, LRRC10B, LRRC23, LRRC34, LRRC36, LRRC43, LRRC46, LRRC71, LRRIQ1, LTF, LY86, LY9, LYL1, LZTS1, MAD2L1, MAL, MANEAL, MAOB, MAP6, MAP7D2, MARCO, MARK1, MASTL, MCM10, MDH1B, MEF2C, MELK, MEOX2, MEST, MEX3A, MFAP4, MLF1, MLPH, MMP1, MMP11, MMP12, MMP13, MMP3, MNS1, MORN2, MORN5, MS4A1, MSLN, MSMB, MSR1, MT3, MUC1, MUC13, MUC15, MUC16, MUC20, MUC4, MUC5AC, MYH11, MYO10, NBEA, NCAPG, NCF1, NDC80, NDRG2, NEDD1, NEK10, NEK2, NEXMIF, NFE2L3, NIBAN3, NLRP7, NME5, NOX4, NPL, NQO1, NR2F1, NRXN1, NUAK1, NUF2, OASL, ODAD2, ODAD3, ODAD4, OGN, OIP5, OLR1, ONECUT2, OSBPL6, OSCP1, P2RX5, P2RY8, PACRG, PAPSS2, PBK, PCDH19, PCOLCE2, PCP4L1, PDGFRL, PEBP4, PGAP1, PGCKA1, PGLYRP4, PHEX, PHF21B, PHYHD1, PI3, PIERCE1, PIGR, PIH1D2, PIMREG, PIP, PKNOX2, PKP1, PLA2G3, PLA2G7, PLAAT2, PLAC1, PLAC8, PLAU, PLEKHH1, PLPP4, PLPPR3, PMAIP1, PNOC, POLQ, PON3, POSTN, PPL, PPP1R36, PRB1, PRC1, PRKCB, PRLR, PROM1, PRR15, PRR15L, PRSS23, PRTG, PSAT1, PSCA, PSTPIP2, PTGDS, PTGS2, PTPRR, PTPRZ1, PUS7, PXDN, PZP, RAB37, RACGAP1, RAD51AP1, RAI14, RALGPS2, RASGRP2, RBBP8, RBM20, RBM24, RCN1, RCSD1, RERGL, RFX2, RGS13, RGS22, RHCG, RIBC1, RIBC2, RIIAD1, RIPOR2, RNASE4, ROPN1, ROPN1B, ROPN1L, RPTN, RRAD, RSAD2, RSPH1, RSPH14, RSPH4A, RSPH9, RSPO1, RUBCNL, S100A7A, S100P, SACK1B, SAXO2, SAXO4, SCEL, SCGB1A1, SCGB2A1, SCGB3A1, SCIN, SCNN1A, SCNN1G, SCRN1, SCUBE2, SDR16C5, SEC14L3, SELENBP1, SELENOP, SELL, SERPINA5, SERPINA9, SERPINB11, SERPINB2, SERPINB3, SERPINB4, SERPINB7, SERPINE1, SHISA3, SLC15A2, SLC16A9, SLC22A16, SLC22A4, SLC26A7, SLC27A6, SLC28A3, SLC34A2, SLC44A4, SLC60A1, SLC6A14, SLPI, SMAD9, SNTN, SNX31, SORBS2, SORCS1, SORD, SOST, SOX4, SPA17, SPAG16, SPAG17, SPAG6, SPAG8, SPATA17, SPATA18, SPATA4, SPATS1, SPEF1, SPEF2, SPINK2, SPINK5, SPMIP6, SPP1, SPRR3, SRD5A2, SRPX, SSTR2, SSX2IP, ST6GALNAC1, STAP1, STAR, STATH, STC2, STK33, STOML3, SUCNR1, SULF1, SUV39H2, SYBU, SYNPO2, SYTL4, TACSTD2, TBC1D10C, TCL1A, TCN1, TCP11, TDO2, TEKT1, TEKT2, TEKT3, TEX101, TFF1, TFF3, THBS2, TIMD4, TIMP4, TLR10, TMC5, TMEM125, TMEM132C, TMEM190, TMEM213, TMEM231, TMEM232, TMEM272, TMEM45B, TMPRSS11B, TNFAIP6, TNFSF15, TNFSF4, TNNC2, TNNT1, TOP2A, TPO, TPPP3, TPSAB1, TREM1, TREML2, TSNAXIP1, TSPAN1, TSPAN8, TTC16, TTC21A, TTC29, TTC9, TTK, TTLL10, TUFT1, TYMS, UBE2C, UBE2T, UBXN10, UPK1B, USP18, VASH2, VCAN, VIL1, VILL, VIPR1, VNN2, VPREB3, VRK2, VSIG2, VSNL1, VTCN1, VWA3A, VWA3B, WDR38, WFDC2, WFDC6, WNT2, WNT5A, XG, ZBBX, ZG16B, ZIC2, ZMAT1, ZMYND10, ZMYND12, ZNF367, ZNF439, ZNF683, ZNF750, ZNRF3, ZP4, ZWINT

Column: Table1.xlsx-Supplementary_table_3-Gene
Genes (21): ABHD6, C1QB, CCR8, CLIC6, GNA14, INSM1, KRT222, LRRC34, LRRC36, LTF, MT3, MUC16, ONECUT2, PHYHD1, PLAU, SHISA3, TMEM132C, TREML2, TTC21A, TTC9, ZNF683

Column: Table1.xlsx-Supplementary_table_3-Gene_1
Genes (16): ARMH1, ARNT2, C1QB, DRC11, DTHD1, GNA14, HAPLN1, KCNB2, LRRC34, MANEAL, MAOB, NIBAN3, TREML2, TTC9, ZMYND12, ZNF683

Column: Table1.xlsx-Supplementary_table_4-id
Genes (255): ABI3BP, ACKR1, ADA2, ADGRF1, ADH1C, AGR2, AGR3, AIM2, AKAP14, ALDH3A1, ALDH3B1, ALOX15, ALPL, APOD, AQP3, AQP5, ATP12A, ATP2A3, B4GALNT4, BANK1, BASP1, BLK, BPIFA1, BPIFB1, BTK, C16orf54, C19orf33, C3, C7, CAPS, CAPSL, CCDC17, CCDC69, CCL14, CCL18, CCL19, CCL21, CCR6, CCR7, CD180, CD19, CD22, CD37, CD38, CD48, CD52, CD53, CD72, CD79A, CD79B, CEACAM5, CEACAM6, CES1, CFAP141, CFAP276, CFAP45, CFAP73, CFAP90, CFAP95, CHI3L2, CHST9, CIBAR2, CIMAP3, CIMIP1, CIMIP2B, CLEC10A, CLIC6, CLU, CLXN, COL17A1, COL7A1, CORO1A, CP, CPA3, CPNE5, CR2, CRIP1, CSAG3, CXCL12, CXCL14, CXCL17, CXCR5, CYP4B1, DAPL1, DERL3, DHRS9, DNALI1, DNASE1L3, DOK3, DRC1, DTX1, ECRG4, ENPP2, ETV4, EVI2B, FAM216B, FAM3D, FAM81B, FCER2, FCMR, FCRL1, FCRL2, FCRL3, FCRL5, FCRLA, FGD2, FMO2, FOLR2, FOXJ1, FUCA1, GAPT, GIMAP5, GIMAP7, GMFG, GPR18, GRAP, GSTA1, HCLS1, HOATZ, IGLL5, IGSF9, IL16, IL18, IL33, IRAG2, IRF8, JAML, JCHAIN, KLF2, KLHL6, KLRB1, KRT23, KRT4, LAT2, LCN2, LDLRAD1, LGALS2, LRRC10B, LRRC46, LTF, LY86, LY9, LYPD2, LYZ, MEF2C, MORN5, MPEG1, MS4A1, MS4A8, MSLN, MSMB, MUC13, MUC16, MUC20, MUC4, MUC5AC, MUC5B, MZB1, NCF1, NIBAN3, NTRK2, P2RX5, P2RY8, PALM2AKAP2, PAX5, PCOLCE2, PIGR, PKP1, PLA2G2D, PLCG2, PLD4, PLEKHS1, POU2AF1, PPP1R14C, PPP1R16B, PRKCB, PROM1, PSCA, PTGDS, PTPRC, PTPRCAP, RAB37, RAMP3, RARRES1, RARRES2, RASGRP2, RBP5, RCSD1, RHOH, RIPOR2, RNASE6, ROPN1L, RRAD, RSPH1, RSPH4A, RSPH9, S100P, S1PR1, SAA2, SAA2-SAA4, SASH3, SCGB1A1, SCGB3A1, SCIMP, SELENBP1, SELENOP, SELL, SELP, SEPTIN1, SERPINB3, SERPINB6, SHISA2, SLAMF6, SLAMF7, SLC34A2, SLC40A1, SLC44A4, SLC6A8, SLPI, SNTN, SOD3, SP140, SPAG6, SPMIP6, STAP1, TBC1D10C, TCL1A, TEKT1, TENT5C, TFF1, TFF3, TGFBR2, TGM2, TINCR, TLR10, TMC5, TMEM190, TNFRSF13B, TNFRSF17, TPPP3, TPSAB1, TPSB2, TSPAN1, TSPAN19, TSPAN8, TUBA4B, UBXN10, UCP2, UPK1B, VNN2, VPREB3, WDR38, WFDC2, ZG16B, ZMYND10

Column: Table1.xlsx-Supplementary_table_5-Gene
Genes (19): BTLA, CD160, CD226, CD27, CD276, CD28, CD40LG, CD70, CD96, HLA-DOB, HLA-E, HLA-G, ICOSLG, PDCD1, PVR, TNFSF14, TNFSF9, VSIR, VTCN1
